Paper: PMC8456318
Gene lists read by software from the paper's tables and supplementary files (Rummagene). Names were converted to human gene symbols, whatever the organism studied; row order is not kept.

Column: ijms-22-09622.nxml--Function
Caption: stage comparisons, which accounted for 76% of the total TCA-related pathway genes in pears (**Table 2**)  Details of TCA-related DEGs ‘A’ and ‘D’ represent AMT and DSHS, respectively. S1–S4 indicate the four stage that occur from 15 to 120 DAFB. (+) means gene up-regulated in AMT and (−) means gene down-regulated in AMTACOFUMIDHMDHMSOGDHPEPCSDH
Genes (5): KLK15, MDH2, MTR, OGDH, PEPC
